Paper: PMC12532995
Gene lists read by software from the paper's tables and supplementary files (Rummagene). Names were converted to human gene symbols, whatever the organism studied; row order is not kept.

Column: 41416_2025_3143_MOESM1_ESM.pdf-0-Protein
Genes (35): ABHD14B, ADAMTS13, ACVRL1, ACADSB, ACAN, ADA, ADAM22, ACP6, ABO, ACYP1, ACOT13, ABL1, ACHE, ACRBP, ACRV1, ACTA2, AARSD1, ADAM8, ADA2, ACSL1, ACY3, A1BG, ACADM, ACAA1, ACE, ACY1, ACE2, ACP1, ADAM9, ACP5, ADAM12, ACOX1, ADAM23, ADAM15, AAMDC

Column: 41416_2025_3143_MOESM1_ESM.pdf-1-ADAMTS13
Genes (25): ADAMTS16, ADGRV1, ADGRG1, ADH1B, ADIPOQ, AFP, ADGRE1, ADAMTSL4, ADAMTS13, ADGRB3, AGER, ADGRE5, ADH4, ADGRF5, ADGRD1, ADAMTS4, ADAMTSL5, ADD1, ADGRG2, ADAMTS8, ADAMTSL2, ADGRE2, AFM, AFAP1, ADAMTS15

Column: 41416_2025_3143_MOESM1_ESM.pdf-3-AMY2B
Genes (34): APOA1, ANGPT2, AOC1, APBB1IP, AP3B1, ANGPTL4, AP1G2, AP3S2, ANK2, APOBR, APEX1, ANKMY2, ANXA4, ANKRD54, AP2B1, ANXA3, ANXA2, ANGPT1, ANXA1, ANGPTL7, ANG, ANXA5, ANGPTL2, APLP1, APOC1, APOA2, ANPEP, AOC3, ANGPTL1, ANGPTL3, APCS, ANXA11, AMY2B, APOA4

Column: 41416_2025_3143_MOESM1_ESM.pdf-4-APOC1
Genes (32): ASGR1, APOM, ARHGAP1, APOE, ARSA, APOH, ARF6, ART3, AREG, APP, ARHGAP45, ART5, ARHGAP25, APRT, ASPN, APOL1, ARG1, ARHGEF5, ARG2, ASAH1, APOF, ARHGEF1, APOD, ARL2BP, ARTN, APOC1, ASGR2, ARSB, ARFIP1, ARHGEF10, ASAH2, ARL13B

Column: 41416_2025_3143_MOESM1_ESM.pdf-5-ASPN
Genes (39): ASS1, ATG4A, BCAT1, ATP6AP2, ATXN3, BAIAP2, BCAN, B4GALT1, ATF2, BAX, AXL, ATOX1, BAG3, BANK1, BACC1, ASPSCR1, BAMBI, ATRAID, B4GAT1, ATXN2L, BACH1, AXIN1, ATP6V1G1, ATP6V1F, B3GNT7, ATXN10, ASRGL1, BAG4, B2M, ATRN, ASPN, ATG16L1, ATP6V1G2, BCHE, ATP6V1D, BCAM, AZU1, AZI2, ATP5IF1

Column: 41416_2025_3143_MOESM1_ESM.pdf-6-BCHE
Genes (26): BECN1, BCL2L15, BMPER, BLNK, BNIP3L, BLVRB, BDNF, BMP6, BOC, BPIFB1, BCL2L1, BNIP2, BCL2L11, BLMH, BCL2, BGLAP, BOLA1, BIN2, BMP10, BGN, BCR, BIRC2, BPIFA2, BCHE, BMP4, BID

Column: 41416_2025_3143_MOESM1_ESM.pdf-7-BPIFB1
Genes (30): BRK1, BSG, C3, C1GALT1C1, BTC, C1QTNF9, C1R, BRSK2, C1S, C1QA, C1QL2, C2orf69, BST2, BST1, C19orf12, C1RL, C2CD2L, BTN2A1, BTN3A2, C1QTNF5, BTD, BPIFB2, C1QTNF1, C4BPB, BPIFB1, C1QBP, BRAP, BTN1A1, C2, BRDT

Column: 41416_2025_3143_MOESM1_ESM.pdf-8-C4BPB
Genes (46): CA13, CAT, CALCOCO2, CAMSAP1, CA2, CASP8, CASP3, C8B, CA9, CALB1, CASP1, CASC3, CACNB1, CA5A, CAPG, C5, CALB2, CAMKK1, CA11, CA6, CA1, CABP2, CASP4, CBLIF, CACNB3, CAPS, CASP9, CALCA, CACYBP, C9orf40, C7, CHLSN, CA4, CA14, CA3, C9, CALCOCO1, CASP2, CASP7, CALCB, C4BPB, CANT1, CASP10, CA12, CARHSP1, CAPN3

Column: 41416_2025_3143_MOESM1_ESM.pdf-9-CBLIF
Genes (21): CBLN4, CCER2, CCL19, CBLIF, CCL17, CC2D1A, CCL16, CCL2, CCDC134, CCL14, CCL23, CBS, CCL11, CCDC80, CCL13, CCL21, CCL22, CCL18, CCL20, CCDC50, CCL15

Column: 41416_2025_3143_MOESM1_ESM.pdf-10-CCL23
Genes (20): CCN1, CCN4, CCL7, CD109, CCL25, CCL23, CCN3, CCL3, CCL8, CCL28, CCN2, CCNE1, CCS, CCL24, CCN5, CCL4, CCL27, CCL26, CCL5, CD101

Column: 41416_2025_3143_MOESM1_ESM.pdf-11-CD109
Genes (16): CD209, CD200R1, CD248, CD163, CD244, CD1C, CD14, CD109, CD164, CD164L2, CD177, CD226, CD207, CD200, CD160, CD22

Column: 41416_2025_3143_MOESM1_ESM.pdf-12-CD248
Genes (20): CD48, CD40, CD33, CD300LF, CD36, CD274, CD46, CD2AP, CD40LG, CD300E, CD27, CD4, CD34, CD38, CD276, CD28, CD302, CD300A, CD300LG, CD300C

Column: 41416_2025_3143_MOESM1_ESM.pdf-13-CD48
Genes (18): CD69, CD6, CD83, CD5L, CD80, CD55, CD82, CD7, CD72, CD5, CD84, CD74, CD48, CD70, CD79B, CD59, CD63, CD58

Column: 41416_2025_3143_MOESM1_ESM.pdf-14-CD84
Genes (26): CDHR1, CDC37, CDC26, CDKN1A, CDH1, CD84, CDA, CDH23, CD99, CDC27, CDH6, CDHR2, CDC42BPB, CD99L2, CDH15, CD8A, CDH3, CDH5, CD86, CDAN1, CDH17, CDH2, CDCP1, CDHR5, CD93, CDK5RAP3

Column: 41416_2025_3143_MOESM1_ESM.pdf-15-CDKN1A
Genes (27): CDSN, CEACAM19, CEACAM8, CELA2A, CDNF, CELSR2, CEACAM6, CES1, CEBPB, CDON, CEACAM20, CEACAM5, CERT1, CEACAM1, CEP152, CEP85, CEP43, CDKN2D, CEND1, CEP20, CEP112, CEACAM16, CELA3A, CEACAM3, CEMIP2, CEP170, CEBPA

Column: 41416_2025_3143_MOESM1_ESM.pdf-16-CES1
Genes (33): CES1, CFD, CHM, CHIT1, CHAC2, CGREF1, CES2, CFHR5, CHRDL1, CHL1, CFHR2, CETN3, CGA, CHI3L1, CETN2, CIRBP, CHGB, CFH, CFI, CHCHD6, CIAPIN1, CILP, CHGA, CFP, CHRDL2, CFC1, CHAD, CES3, CFB, CFHR4, CHMP6, CHCHD10, CHMP1A

Column: 41416_2025_3143_MOESM1_ESM.pdf-17-CIRBP
Genes (23): CLEC4C, CLASP1, CLC, CKB, CLEC4D, CKAP4, CLEC4G, CLIC5, CLEC5A, CIT, CLEC3B, CLEC1B, CLEC12A, CLEC4M, CLEC10A, CLIP2, CLEC4A, CLEC14A, CLEC6A, CLEC7A, CLGN, CLEC11A, CLEC1A

Column: 41416_2025_3143_MOESM1_ESM.pdf-18-CLIP2
Genes (31): CLSTN3, COL2A1, COL4A1, CLU, CNTN5, COL18A1, CNTN4, CLPS, CLMP, CLTA, CNP, COL15A1, COL3A1, CLSTN2, CLNS1A, CNTN1, CNTNAP4, COCH, CNTNAP2, CNTN3, CNTN2, COL24A1, CNDP1, CLSPN, CMIP, CNPY4, COL28A1, CNPY2, COL1A1, CLUL1, CMC1

Column: 41416_2025_3143_MOESM1_ESM.pdf-19-COL4A1
Genes (24): CPVL, CPE, COMP, CPA2, COL9A1, CPOX, COL4A1, COLEC12, CPPED1, COMT, CPB1, COQ7, CPB2, COMMD1, CPM, COX5B, CPQ, COL5A1, CPA4, CPXM1, CORO1A, COMMD9, COL6A3, CPA1

Column: 41416_2025_3143_MOESM1_ESM.pdf-20-CPXM1
Genes (16): CREG1, CRADD, CR2, CPXM2, CRACR2A, CRIM1, CRISP3, CRELD1, CRISP2, CR1, CRELD2, CRHBP, CRIP2, CRH, CRKL, CPXM1

Column: 41416_2025_3143_MOESM1_ESM.pdf-21-CRLF1
Genes (25): CST5, CRTAC1, CSPG4, CRNN, CST1, CSNK1D, CRYBB1, CSF1R, CRYM, CRYZL1, CSRP3, CRYBB2, CRLF1, CSF3, CSF2RB, CSF2RA, CST3, CSF3R, CSDE1, CRTAM, CSNK2A1, CRYGD, CST6, CSF2, CSF1

Column: 41416_2025_3143_MOESM1_ESM.pdf-22-CST6
Genes (17): CTSV, CTSD, CTRB1, CTSS, CTSB, CTSF, CST6, CTSO, CTSC, CTF1, CTSE, CTSL, CTBS, CTHRC1, CTRL, CTRC, CST7

Column: 41416_2025_3143_MOESM1_ESM.pdf-23-CTSV
Genes (30): CXCL6, CXCL9, CXCL12, CYB5R2, CXCL11, DARS1, DAPP1, DAAM1, DBH, CTSV, CXCL17, DAG1, CTSZ, CX3CL1, DAB2, CXCL14, CXCL8, CWC15, CXCL3, CXCL13, CXCL5, DBN1, CXADR, DBI, DAPK2, CXCL1, CYTL1, CXCL10, CUZD1, CXCL16

Column: 41416_2025_3143_MOESM1_ESM.pdf-24-DBN1
Genes (30): DKKL1, DDR1, DGCR6, DCXR, DMP1, DECR1, DCTD, DFFA, DDI2, DKK3, DDC, DDHD2, DLG4, DCTN1, DCTPP1, DCC, DIPK2B, DHRS4L2, DDAH1, DDT, DCBLD2, DKK4, DCN, DLL1, DBNL, DIABLO, DEFB118, DLK1, DKK1, RIGI

Column: 41416_2025_3143_MOESM1_ESM.pdf-25-DMP1
Genes (33): DNAJB1, DOK2, DPP7, DNER, DPEP1, DRAXIN, DNAJB6, DPP6, DRG2, DNAJB8, DNAJA4, DMP1, DSG2, DSC2, DPP4, DNM3, DNMBP, DPEP2, DOC2B, DNAJB14, DPP10, DSG3, DNAJC6, DNAJC9, DNPEP, DNAJC21, DNM1, DSCAM, DPY30, DNAJA2, DOCK9, DNPH1, DPT

Column: 41416_2025_3143_MOESM1_ESM.pdf-26-DSG3
Genes (31): EFHD1, DUT, EDIL3, ECM1, EFCAB14, EDA2R, EFNA4, ECHDC3, DXO, ECHS1, EDN1, ECE1, DYNC1H1, DSG4, DRC8, DTD1, EEF1D, EBAG9, DSG3, EFNA1, DTYMK, EDAR, DTX3, ECI2, EDDM3B, DYNLT1, DUSP3, DYNLT3, EFNB2, DUSP29, EFEMP1

Column: 41416_2025_3143_MOESM1_ESM.pdf-27-EGF
Genes (34): EGFLAM, EGF, EGFL7, EGLN1, ENPP6, ENPP5, ENPEP, EIF4B, ELAC1, EIF2AK3, ELN, ENO1, ENTPD5, EIF4G3, EIF5, ENPP7, EIF4G1, ENSA, EIF2AK2, EIF1AX, ENDOU, ENTPD2, ENAH, EIF4E, ENG, ENTPD6, EHD3, ENPP2, ENO3, ENOX2, EHBP1, EGFR, ENO2, ELOA

Column: 41416_2025_3143_MOESM1_ESM.pdf-28-ENTPD6
Genes (23): ENTR1, EPHB4, ERBB2, EPS8L2, EPHA2, EPHA1, ERP29, EPPK1, EPHB6, ERP44, ERN1, ERBB4, ERC2, ERBB3, ERI1, EREG, EPO, ENTPD6, ERMAP, ERBIN, ESAM, EPCAM, EPHA4

Column: 41416_2025_3143_MOESM1_ESM.pdf-29-ESAM
Genes (35): FAM13A, EXOSC10, F2, FABP2, F10, ESM1, FABP4, FABP3, F12, FAM3D, F2R, EVI5, FABP1, F7, FADD, F3, ESYT2, FABP9, FAM20A, EZR, EXTL1, F11, FAM171B, FAS, F11R, FAM3C, FAM3B, FAP, FAM171A2, F13B, F9, ARB2A, ESR1, FABP6, FABP5

Column: 41416_2025_3143_MOESM1_ESM.pdf-30-FAS
Genes (16): FCGR3B, FCN2, FCGR2B, FCN1, FASLG, FCAMR, FCRL1, FBN2, FCRL2, FBP1, FBLN2, FAS, FCER2, FCAR, FCER1A, FCGR2A

Column: 41416_2025_3143_MOESM1_ESM.pdf-31-FCRL2
Genes (27): FGA, FES, FCRL2, FGF2, FEN1, FGF19, FGFBP2, FCRLB, FGFBP3, FGFR4, FGL1, FGF23, FGD3, FIS1, FGF5, FKBP1B, FGF21, FH, FGFR2, FGFBP1, FKBP14, FCRL3, FHIT, FCRL6, FGR, FCRL5, FETUB

Column: 41416_2025_3143_MOESM1_ESM.pdf-32-FKBP1B
Genes (29): FKBP1B, FLT4, FKBP5, FOLR2, FSTL3, FUCA1, FRZB, FLRT2, FN1, FTCD, FOXJ3, FOLR1, FOLR3, FRMD7, FOXO1, FUOM, FSHB, FNDC1, FLT3LG, FLI1, FKBP4, FLT3, FSTL1, FNTA, FLT1, FOXO3, FKBPL, FOLH1, FST

Column: 41416_2025_3143_MOESM1_ESM.pdf-33-FUOM
Genes (27): GATD3, GAL, FUOM, GALNT7, GAST, GC, FURIN, GALNT2, GADD45GIP1, GART, FXYD5, GCC1, GALNT10, GALNT3, FUT8, FXN, GAPDH, GBP2, GCG, GALNT5, GBP1, GASK1A, GABARAP, GAS2, FYB1, GAS6, FUS

Column: 41416_2025_3143_MOESM1_ESM.pdf-34-GCHFR
Genes (34): GIPC2, GLYR1, GFER, GCLM, GIGYF2, GLRX5, GFRA3, GIPC3, GHR, GFRAL, GIMAP7, GLO1, GDF2, GFRA1, GDF15, GCNT1, GIT1, GGT5, GGACT, GLRX, GLB1, GIP, GLA, GFAP, GDNF, GFRA2, GCHFR, GLOD4, GKN1, GGT1, GGCT, GHRL, GGH, GET3

Column: 41416_2025_3143_MOESM1_ESM.pdf-35-GM2A
Genes (28): GNPDA2, GNAS, GPHA2, GPC1, GPR158, GPC5, GP1BB, GOPC, GNLY, GOLM2, GPNMB, GM2A, GP6, GP1BA, GOT1, GPA33, GMPR, GPR15LG, GNPDA1, GMFG, GOLGA3, GPI, GPIHBP1, GORASP2, GP2, GP5, GMPR2, GNE

Column: 41416_2025_3143_MOESM1_ESM.pdf-36-GPR15L
Genes (34): GSTA1, GUSB, GRHPR, HAGH, GSAP, GRSF1, GRK5, GSTA3, GRPEL1, GYS1, GSTT2B, GZMB, GPRC5C, GTPBP2, GUCA2A, HAVCR2, GSN, GSTM4, HARS1, GRAP2, GRP, H2AP, GSR, GUCY2C, HAO1, GRIK2, GSTP1, GPR37, GTF2IRD1, GRN, GZMA, HADH, GZMH, HAVCR1

Column: 41416_2025_3143_MOESM1_ESM.pdf-37-HAVCR2
Genes (28): HJV, HDGFL2, HMOX1, HLA-DRA, HEXIM1, HNMT, HBQ1, HEG1, HEPH, HMBS, HLA-A, HNRNPUL1, HNRNPK, HMOX2, HDGF, HDAC8, HDDC2, HGF, HMCN2, HBZ, HBEGF, HGFAC, HAVCR2, HGS, HHEX, HLA-E, HCLS1, HEPACAM2

Column: 41416_2025_3143_MOESM1_ESM.pdf-38-HNRNPUL1
Genes (25): HSDL2, HTRA2, HSBP1, HSD11B1, HPSE, HS6ST2, ICA1, HSPA1A, HSPG2, HPCAL1, HRC, HS1BP3, ICAM1, HYOU1, ICAM2, HSPA2, HSPB6, HS6ST1, ICAM3, HSPB1, HS3ST3B1, HSD17B14, HYAL1, HPGDS, HRG

Column: 41416_2025_3143_MOESM1_ESM.pdf-39-ICAM3
Genes (29): ICAM4, IGFBP7, IGDCC4, ICAM5, ICAM3, IGF2R, IGFBPL1, IDI2, IFI30, IGF1R, IGSF21, IFNL1, IFNLR1, IDUA, ICOSLG, IFNAR1, IFNG, IFNGR1, IGFBP6, IGBP1, IGHMBP2, IDO1, IFNGR2, IGFBP4, IGFBP2, IGFBP3, IFIT3, IDS, IGFBP1

Column: 41416_2025_3143_MOESM1_ESM.pdf-40-IGSF21
Genes (27): IL15RA, IL17C, IL16, IL10RA, IL15, IL17F, IL18BP, IL13RA1, IL18R1, IL18, IL12B, IL17RA, IGSF3, IGSF9, IL18RAP, IL12RB1, IL17RB, IL17D, IL10, IKZF2, IGSF8, IL11, IL13, IGSF21, IL10RB, IL12RB2, IL19

Column: 41416_2025_3143_MOESM1_ESM.pdf-41-IL19
Genes (28): IL6, IL4R, IL31, IL7, IL2RG, IL22, IL7R, IL19, IL36A, IL32, IL5RA, IL1R1, IL3RA, IL6R, IL1RN, IL22RA1, IL6ST, IL1A, IL33R, IL1B, IL33, IL34, IL2RA, IL31RA, IL1R2, IL36G, IL36R, IL1RAP

Column: 41416_2025_3143_MOESM1_ESM.pdf-42-IL7R
Genes (35): INHBB, ITGB1BP2, ITGA11, ITGA5, ITGB2, ITGA2, INPP1, INSL5, INSL4, INSR, INSL3, ITGB6, IRAK1, INPP5J, IL7R, IMPG1, ITGA6, ITGAM, IPCEF1, ISLR2, ITGAL, IQGAP2, ILKAP, IRAG2, INHBC, ISM1, IMPA1, IMMT, IST1, ITGB1, IMPACT, ITGB7, ITGB5, ING1, ITGAV

Column: 41416_2025_3143_MOESM1_ESM.pdf-43-ITGB7
Genes (31): ITPR1, ITIH5, KIR2DL2, KDM3A, JAM2, ITIH3, KIAA2013, KAZALD1, KEL, JAM3, KIR2DS4, KIR2DL3, JCHAIN, KIF1C, JPT2, KIF22, KDR, KAZN, ITPA, ITIH1, KHK, KIFBP, ITGB7, ITGBL1, KIR3DL2, KIR3DL1, KIT, ITM2A, ITIH4, KIAA0319, KIRREL2

Column: 41416_2025_3143_MOESM1_ESM.pdf-44-KIT
Genes (22): KLRF1, KLRB1, KLK1, KLRD1, KLK7, KLK8, KLK15, KLK14, KITLG, KLK11, KRT18, KLK6, KLB, KLK3, KLK13, KLK12, KLKB1, KIT, KLRK1, KLK10, KLK4, KLF4

Column: 41416_2025_3143_MOESM1_ESM.pdf-45-KRT18
Genes (28): LAG3, LCAT, KYNU, LCN15, LACTB2, KYAT1, LAIR1, LAYN, LACRT, LARP1, LCP1, KRT19, LBP, LAMB1, L1CAM, LBR, LAT, KRT5, LAMP2, L3HYPDH, LAIR2, LATS1, KRT18, LAMA4, LAT2, LAMP1, LCN2, LAMP3

Column: 41416_2025_3143_MOESM1_ESM.pdf-46-LCP1
Genes (22): LILRB1, LIFR, LEP, LECT2, LILRA6, LGALS3BP, LGALS1, LHB, LGALS9, LDLR, LCP1, LEFTY2, LGALS8, LGMN, LGALS4, LEPR, C6orf58, LILRA3, LILRA5, LGALS3, LILRA2, LDLRAP1

Column: 41416_2025_3143_MOESM1_ESM.pdf-47-LILRB1
Genes (32): LTB, LMOD1, LILRB5, LRRC25, LPA, LRRN1, LRIG1, LPP, LTBP2, LRTM2, LTA, LILRB2, LRP1, LRPAP1, LMNB1, LPO, LSP1, LSM8, LPL, LRRFIP1, LPCAT2, LILRB1, LMNB2, LRRC37A2, LILRB4, LRCH4, LIPF, LRRC59, LRP11, LRRC38, LRG1, LONP1

Column: 41416_2025_3143_MOESM1_ESM.pdf-48-LTBP2
Genes (25): MAN1A2, LYZL2, LTBR, LXN, LYVE1, LUZP2, LY6D, LTBP2, MAGED1, LY96, MAD1L1, MAMDC4, MANEAL, LY9, LYN, MAMDC2, LZTFL1, LYSMD3, LY75, LYPD8, LYPD3, MAN2B2, MANF, LYAR, LTBP3

Column: 41416_2025_3143_MOESM1_ESM.pdf-49-MANF
Genes (31): MCEE, MARS1, MANSC4, MAP4K5, MAP2K6, MAX, MAPRE3, MAP2K1, MAPK13, MANSC1, MAPK9, MASP1, MCTS1, MAVS, MAP1LC3B2, MAPKAPK2, MDH1, MECR, MANF, MAP3K5, MDGA1, MARCO, MCFD2, MCAM, MATN3, MCEMP1, MATN2, MBL2, MDK, MB, MAP2

Column: 41416_2025_3143_MOESM1_ESM.pdf-50-MECR
Genes (18): MEPE, METAP2, MEGF10, MED18, MEGF11, METAP1D, MEGF9, MFAP4, MFAP5, MEP1A, MFGE8, MESD, MEP1B, MET, MELTF, C1orf56, MERTK, MECR

Column: 41416_2025_3143_MOESM1_ESM.pdf-51-MFGE8
Genes (29): MGMT, MINK1, MPRIP, MPHOSPH8, MMP15, MPIG6B, MORF4L2, MIF, MMP7, MMP3, MILR1, MINDY1, MMP9, MMP8, MMP10, MOG, MLN, MPO, MOCS2, MITD1, MME, MRC1, MPI, MMP12, MIA, MICALL2, MFGE8, MMP1, MGLL

Column: 41416_2025_3143_MOESM1_ESM.pdf-52-MRI1
Genes (33): MTUS1, MYL3, MSTN, MYL4, MYL6B, MTIF3, MYDGF, MZT1, MSRA, MTHFSD, MRPL58, MXRA8, MYH9, MYBPC1, MYOM3, MRI1, MSR1, MUC13, MYOC, MST1, MTDH, MYCBP2, MSLN, MZB1, MSMB, MYL11, NAA80, MUC2, MUC16, MYOM2, NAAA, MTSS2, NAA10

Column: 41416_2025_3143_MOESM1_ESM.pdf-53-NAAA
Genes (30): NCR1, NBN, NECAP2, NECTIN4, NAGPA, NARS1, NCF2, NELL2, NAAA, NEB, NAGA, NENF, NDUFB7, NAPRT, NAGK, NEXN, NCAM1, NCAM2, NELL1, NEO1, NAP1L4, NEDD4L, NADK, NBL1, NCS1, NEFL, NEDD9, NCR3LG1, NECTIN2, NCAN

Column: 41416_2025_3143_MOESM1_ESM.pdf-54-NEXN
Genes (34): NPPB, NPL, NPHS1, NOS2, NFKB1, NOS3, NMT1, NME3, NINJ1, NID1, NMNAT1, NPTX1, NIT1, NPR1, NOTCH3, NGRN, NFATC1, NFE2, NFATC3, NID2, NOS1, NFU1, NOMO1, NPPC, NFASC, NOTCH1, NIT2, NFX1, NPC2, NFKBIE, NMI, NOTCH2, NHLRC3, NPDC1

Column: 41416_2025_3143_MOESM1_ESM.pdf-55-NPTX1
Genes (30): NRP1, NXPH3, NRP2, NUB1, OGA, NSFL1C, NUDC, NPTX2, NRTN, NTF3, NTRK2, NRCAM, NUDT5, OBP2B, NPTXR, NPY, OGFR, NUDT16, NRGN, NUBP1, OCLN, NUCB2, NTRK3, NUDT2, NTF4, NT5C, NT5E, NT5C3A, ODAM, NUMB

Column: 41416_2025_3143_MOESM1_ESM.pdf-56-OGN
Genes (40): OLR1, PARP1, P4HB, PARK7, PBXIP1, PACS2, PADI4, PADI2, OMP, ORM1, PAEP, PAM, PAG1, OTUD7B, OSM, OMD, PCBD1, PAXX, OSTN, PALM2AKAP2, OPTC, PAPPA, PAGR1, OSMR, OTUD6B, PAMR1, OLFM4, OMG, OXT, PALM, PARD3, OPLAH, OTOA, OGN, OXCT1, PCARE, OSCAR, PBLD, PAFAH1B3, OPHN1

Column: 41416_2025_3143_MOESM1_ESM.pdf-57-PCBD1
Genes (26): PCDH9, PDE5A, PDGFRA, PDAP1, PCDH1, PCSK9, PDGFB, PDGFRB, PCNA, PDCD5, PCDH17, PDIA5, PCBD1, PDGFA, PCSK7, PDGFC, PDIA4, PCYT2, PCDH12, PDCD1LG2, PCDH7, PCBP2, PCDHB15, PCOLCE, PDCD6, PDCD1

Column: 41416_2025_3143_MOESM1_ESM.pdf-58-PDIA5
Genes (33): PILRA, PECAM1, PEBP1, PER3, PGR, PHACTR2, PGLYRP4, PIBF1, PGLYRP2, PHLDB1, PGF, PIKFYVE, PGLYRP1, PF4, PENK, PI16, PDZD2, PIK3AP1, PDZK1, PECR, PGD, PHYKPL, PDLIM5, PI3, PDLIM7, PILRB, PIGR, PEPD, PFKFB2, PGA4, PINLYP, PEAR1, PIK3IP1

Column: 41416_2025_3143_MOESM1_ESM.pdf-59-PINLYP
Genes (25): PLIN1, PLA2G1B, PLA2G7, PLTP, PLIN3, PKLR, PKD1, PLAU, PKD2, PLCB2, PLXDC2, PLEKHO1, PLG, PLA2G2A, PINLYP, PLA2G10, PLA2G15, PLB1, PLAT, PKN3, PLXDC1, PLAUR, PLPBP, PLSCR3, PLA2G4A

Column: 41416_2025_3143_MOESM1_ESM.pdf-60-PLXDC2
Genes (21): PON3, PNPT1, PLXDC2, PNLIPRP1, PLXNB2, PON2, POSTN, PPBP, PMVK, PNMA1, PNLIP, PLXNB3, PNLIPRP2, POMC, PM20D1, POF1B, PODXL2, PMM2, PODXL, PLXNA4, PON1

Column: 41416_2025_3143_MOESM1_ESM.pdf-61-PPBP
Genes (35): PRDX6, PPL, PRKAR2A, PPCDC, PPME1, PRND, PRKRA, PPP1R2, PPP1R12A, PPBP, PRL, PRELP, PRDX2, PPP1R9B, PRCP, PPIB, PPM1B, PPP1R14A, PRAP1, PRKAR1A, PRG2, PROC, PPP2R5A, PPP1R12B, PRDX3, PPM1F, PPP1R14D, PRDX5, PPY, PRKG1, PPP3R1, PRKAB1, PRG3, PPIF, PRDX1

Column: 41416_2025_3143_MOESM1_ESM.pdf-62-PROC
Genes (24): PSMG3, PRUNE2, PRR4, PSAP, PSG1, PSME1, PRSS22, PSPN, PRSS8, PROK1, PSAPL1, PROS1, PROCR, PRRT3, PRTN3, PSCA, PSME2, PSIP1, PRSS2, PRTG, PROC, PRSS27, PRTFDC1, PRSS53

Column: 41416_2025_3143_MOESM1_ESM.pdf-63-PSPN
Genes (35): PTN, PXN, PYDC1, PTX3, PXDNL, PTPRM, PTPRC, PTPRH, PTPRB, PVR, PTPRN2, PTRHD1, PTPRK, PTK7, PTGR1, PSPN, QDPR, PTGES2, PTPRF, PSRC1, PTPRS, PVALB, PTPN1, PTPRR, PZP, QSOX1, PTP4A3, PTH, QPCT, PTPN6, PYY, PSTPIP2, PTS, PTPRZ1, PTGDS

Column: 41416_2025_3143_MOESM1_ESM.pdf-64-QSOX1
Genes (47): RCOR1, REG1A, RAB6A, RBFOX3, RGMB, REEP4, RARRES2, RGMA, RBP5, RABEPK, RAB27B, RANBP1, RBP2, RAP1A, REG1B, RET, RGS8, RABGAP1L, RFC4, RELT, RARRES1, RGS10, RCC1, RBKS, REG3G, RAB10, RECK, REG4, RBM17, RAB44, REN, REG3A, RALB, RBP7, RBP1, RAB11FIP3, RGCC, RBPMS2, RALY, RELB, RAD23B, RHOC, QSOX1, RAB2B, RETN, RASSF2, RABEP1

Column: 41416_2025_3143_MOESM1_ESM.pdf-65-RHOC
Genes (42): RNASE3, RNASE6, RNASE1, RSPO3, ROBO1, RPA2, S100A12, S100A14, RIPK4, RSPO1, S100G, RWDD1, RNF43, RLN2, RTBDN, RRM2B, RTN4R, S100A4, ROR1, S100A13, RRAS, ROBO2, RNASEH2A, RHOC, ROBO4, RPE, RNF5, RUVBL1, S100A11, RILPL2, RNF168, RTN4IP1, RNF149, RRM2, RPL14, RIDA, S100A16, RILP, RP2, RNASE4, RNASE10, RNASET2

Column: 41416_2025_3143_MOESM1_ESM.pdf-66-S100P
Genes (26): SCG2, SCRN1, SAMD9L, SCGB3A1, C1orf116, SCGB3A2, SCAMP3, SCARF1, S100P, SAT2, SDC4, SCPEP1, SCARB2, SCT, SCN4B, SCARF2, SCRIB, SCGN, SDC1, SCGB1A1, SCARA5, SCLY, SBSN, SCARB1, SAA4, SCG3

Column: 41416_2025_3143_MOESM1_ESM.pdf-67-SDC4
Genes (28): SDCCAG8, SERPINA11, SERPINA1, SERPINA6, SERPINA9, SELP, SEPTIN3, SEL1L, SDHB, SERPINA5, SERPINA3, SEMA3G, SEMA7A, SERPINA7, SEMA4D, SERPINA12, SEPTIN8, SEMA3F, SELPLG, SEC31A, SEPTIN9, SDC4, SELL, SELE, SELENOP, SDK2, SEMA4C, SERPINA4

Column: 41416_2025_3143_MOESM1_ESM.pdf-68-SERPINB1
Genes (26): SERPINB1, SERPINC1, SFTPA2, SEZ6, SFRP1, SEZ6L, SERPINI1, SETMAR, SERPIND1, SFTPA1, SEZ6L2, SERPINF2, SERPINI2, SERPINF1, SFTPD, SGSH, SESTD1, SERPINB6, SF3B4, SERPING1, SERPINE2, SERPINB9, SERPINB8, SERPINE1, SERPINH1, SFRP4

Column: 41416_2025_3143_MOESM1_ESM.pdf-69-SGSH
Genes (26): SHPK, SIGLEC6, SIAE, SIGLEC7, SIGLEC5, SIT1, SIGLEC8, SHBG, SH2D1A, SIGLEC10, SHD, SH3GLB2, SIRT2, SH2B3, SKAP1, SH3BP1, SIRPB1, SIGLEC9, SHISA5, SHH, SGSH, SIGLEC1, SHMT1, SIL1, SIRT1, SIRPA

Column: 41416_2025_3143_MOESM1_ESM.pdf-70-SKAP1
Genes (30): SLURP1, SLITRK6, SMAD5, SLAMF6, NHERF1, SLAMF8, SMAD3, SLC39A14, SLIT2, SLIRP, SLC51B, SLITRK1, SLITRK2, SMPD3, NHERF2, SLC39A5, SLAMF7, SLMAP, SMOC1, SMPDL3A, SMNDC1, SMAD1, SKAP2, SLC4A1, SMPD1, SLC27A4, SMOC2, SLA2, SLC16A1, SLAMF1

Column: 41416_2025_3143_MOESM1_ESM.pdf-71-SMPDL3A
Genes (32): SOD3, SMPDL3A, SPINK1, SPINK5, SPAG1, SNX5, SNCG, SPINK2, SPINT1, SOST, SMTN, SPINK6, SOD2, SPART, SORCS2, SNAP29, SNED1, SPARC, SOD1, SPARCL1, SNX9, SNAP25, SPINK8, SNX18, SNX15, SNX2, SNAP23, SORD, SORT1, SNCA, SPINK4, SPESP1

Column: 41416_2025_3143_MOESM1_ESM.pdf-72-SPINT1
Genes (35): STAB2, SRPK2, SPRR3, STC1, SPON2, STC2, SPINT2, SRPX, SRC, STAT2, SPON1, SPINT1, SPOCK1, SSC5D, STAT5B, SSNA1, ST8SIA1, STAU1, ST6GAL1, SPRR1B, ST13, STK11, SRP14, SPTLC1, STAMBP, ST3GAL1, SPRING1, SPRY2, STK24, STK4, SPP1, SPRED2, SSH3, STIP1, SSC4D

Column: 41416_2025_3143_MOESM1_ESM.pdf-73-STK4
Genes (38): TAX1BP1, STX7, SUSD2, SV2A, TBCC, TBC1D5, SUOX, SUSD4, TACC3, TALDO1, SUSD5, TADA3, TARBP2, SYTL4, TBCB, TACSTD2, STXBP1, SULT2A1, STX16, TBCA, TCL1A, SWAP70, SYAP1, SUGT1, TAFA5, SUSD1, TBC1D17, SUGP1, STX3, SUMF2, TBL1X, TAB2, SULT1A1, TCN1, STX4, STK4, STX8, TBC1D23

Column: 41416_2025_3143_MOESM1_ESM.pdf-74-TCN1
Genes (25): TFF2, TFPI, TDP1, TCN2, TGFB2, TGFBR3, TCTN3, TFPI2, TET2, TF, TEX101, TCOF1, TFF1, TFRC, TEK, TDRKH, TG, CRIPTO, TFF3, TCN1, TEF, TGFBR2, TGFA, TGFBI, TGFB1

Column: 41416_2025_3143_MOESM1_ESM.pdf-75-TGFBR3
Genes (26): THTPA, TK1, TIMP3, TIMP2, TIMD4, TINAGL1, TIMM8A, THSD1, TIMP1, TLR1, TGM2, THAP12, TIMM10, THPO, TIA1, TIGIT, THOP1, THBS4, TJAP1, TIMP4, TGOLN2, TIE1, TIGAR, THY1, THBS2, THBD

Column: 41416_2025_3143_MOESM1_ESM.pdf-76-TLR1
Genes (25): TMEM25, TMEM132A, TLR4, TNFRSF12A, TMCO5A, TIPE2, TLR3, TNFRSF11A, TNFRSF10A, TNFAIP8, TNFRSF10B, TNFRSF10C, TMPRSS11D, TNFRSF14, TNFRSF13B, TNC, TNFRSF11B, TMPRSS5, TNFRSF13C, TMSB10, TMPRSS15, TMEM106A, TNFAIP2, TNF, TMED8

Column: 41416_2025_3143_MOESM1_ESM.pdf-77-TNFRSF14
Genes (21): TNFRSF1B, TNFRSF9, TNFRSF14, TNFRSF21, TNFSF13B, TNFSF8, TNFSF10, TNR, TNN, TNFRSF6B, TNXB, TNFRSF19, TNFRSF8, TNFRSF4, TNFRSF1A, TNFSF13, TNFSF12, TNFRSF17, TNIP1, TNFSF14, TNFSF11

Column: 41416_2025_3143_MOESM1_ESM.pdf-78-TNXB
Genes (36): TP53, TPK1, TPPP3, TPR, TOP1, TSHB, TPMT, TRDMT1, TP53I3, TOP2B, TSC22D1, TPM3, TRAF3, TRIM24, TPD52L2, TOR1AIP1, TRIAP1, TRIM21, TREH, TPSD1, TP53BP1, TRIM40, TPP1, TOMM20, TREML2, TREM2, TRIM5, TNXB, TPBGL, TP53INP1, TRIM58, TPSAB1, TRAF2, TREML1, TRIM25, TSC1

Column: 41416_2025_3143_MOESM1_ESM.pdf-79-TSHB
Genes (42): TYRP1, USP8, TXNDC5, TXNL1, TSPYL1, USP47, UROS, VAMP8, TXLNA, TSHB, VASN, UNC5D, UFD1, VASH1, USP25, UROD, VAMP5, TSPAN7, TWF2, USO1, TTR, TXNRD1, UBXN1, TSPAN1, UXS1, UBE2Z, TYMP, TTN, TST, TSPAN8, UMOD, TYRO3, ULBP2, TXNDC15, USP28, TTF2, TSPAN15, TXNDC9, UPB1, UBE2L6, TXN, UNC79

Column: 41416_2025_3143_MOESM1_ESM.pdf-80-VASN
Genes (24): VSIR, VCAN, VPS4B, VASN, VAT1, VMO1, VCAM1, VEGFC, VIT, VSIG10, VCPKMT, VPS37A, VSIG2, VPS53, VSIG4, VPS28, VEGFD, VASP, VAV3, VEGFA, VEGFB, VNN1, VNN2, VSIG10L

Column: 41416_2025_3143_MOESM1_ESM.pdf-81-VSIR
Genes (37): XIAP, VTA1, WFDC12, WASF1, WNT9A, YARS1, VSTM1, ZBTB16, VWC2L, VSNL1, WFDC2, XCL1, VTI1A, WARS1, XG, VWC2, WFDC1, VTCN1, WAS, YTHDF3, VWA1, YES1, WIF1, ZBP1, XPNPEP2, WWP2, YAP1, WASL, VSIR, YOD1, WFIKKN2, WFIKKN1, VWF, YWHAQ, WASHC3, VSTM2L, XRCC4

Column: 41416_2025_3143_MOESM1_ESM.pdf-82-ZBTB16
Genes (6): ZFYVE19, ZNF830, ZNRF4, ZP3, ZNRD2, ZBTB17

Column: 41416_2025_3143_MOESM1_ESM.pdf-83-Unnamed_1
Genes (42): NELL2, MET, LY9, PTPRM, PSRC1, AOC3, FAM171B, SEMA3G, LAIR2, PTPRK, LRRC37A2, CLSTN3, PGA4, F3, IGF1R, SELE, ROBO4, BST2, IL22RA1, MUC16, LGALS8, ATXN3, LPO, PODXL, EPHB4, CLEC14A, DLK1, LIFR, HADH, CDSN, FSHB, CD34, PECAM1, CHMP6, HEG1, IL3RA, EPHA4, SUMF2, ENG, DNAJB6, KRT18, ISLR2

Column: 41416_2025_3143_MOESM1_ESM.pdf-85-SDC4
Genes (50): CD8A, NECTIN2, SUGP1, SIGLEC6, AXL, CD200R1, UROD, PRSS27, VSIG10, GOLM2, ELN, GBP2, GZMA, CXCL12, SEPTIN3, PRND, EFNB2, CNTN2, JAM2, MUC2, EXTL1, NOS3, PLAUR, CD207, CXCL16, PSAPL1, C1QTNF5, LRCH4, USP8, GIPC2, CA1, DMP1, ADAM23, C1QTNF9, ALPI, DTX3, GRK5, CTSL, FURIN, ACADSB, KLK1, SMAD5, DSC2, KIR2DL2, SDC4, CASP8, CD101, SIGLEC7, LY75, EDIL3

Column: 41416_2025_3143_MOESM1_ESM.pdf-86-PSAPL1
Genes (56): EPHA1, LYPD8, ADGRF5, TMCO5A, KEL, CDH6, PIK3AP1, MRC1, ERBIN, TPSAB1, GAST, PSAPL1, ACSL1, AMN, MICALL2, CRYBB2, ACY3, GIP, PPP1R14D, IL17F, EREG, C1QA, IL1R1, AREG, SAT2, DNAJB8, CDNF, RP2, KDM3A, TAFA5, SETMAR, IL19, TFPI, TNFRSF4, FAM3D, NRGN, WFDC1, PDCD6, NEB, SCARB2, CDHR5, IGFBP3, BAG3, LMNB2, TNFRSF9, LDLR, SYTL4, KLRF1, IGFBP7, DKKL1, APLP1, IL36R, TLR1, PXDNL, SPINK5, PCDH9

Column: 41416_2025_3143_MOESM1_ESM.pdf-93-Unnamed_0
Genes (8): PECAM1, EPHB4, PTPRM, LIFR, SELE, CD34, IL3RA, ROBO4

Column: 41416_2025_3143_MOESM1_ESM.pdf-96-Unnamed_0
Genes (23): FSHB, CDSN, EPHB4, LACRT, IL3RA, CTSL, SELE, PSAPL1, LIFR, PTPRM, HEG1, VAT1, CD34, F3, CEACAM5, LPO, KRT18, PECAM1, LRRC37A2, ROBO4, CD207, EPHA4, GFRA3

Column: 41416_2025_3143_MOESM1_ESM.pdf-97-Unnamed_0
Genes (8): LIFR, EPHA4, ROBO4, IL3RA, LRRC37A2, PECAM1, EPHB4, HEG1

Column: 41416_2025_3143_MOESM1_ESM.pdf-98-Unnamed_0
Genes (9): CD34, LIFR, EPHB4, SELE, PTPRM, IL3RA, LRRC37A2, ROBO4, PECAM1

Column: 41416_2025_3143_MOESM1_ESM.pdf-100-CEACAM5
Genes (6): CD207, F3, GFRA3, PSAPL1, CDSN, LPO
